Paper: PMC4216003
Gene lists read by software from the paper's tables and supplementary files (Rummagene). Names were converted to human gene symbols, whatever the organism studied; row order is not kept.

Column: pone.0110734.s002.docx-0-Gene; pone.0110734.s002.docx-1-Gene; pone.0110734.s003.docx-0-Gene
Caption: on the basis of multivariable logistic regression analysis with adjustment for age and sex (**Table S2**)  Chr, chromosome; OR, odds ratio; CI, confidence interval. a Genomic position (NCBI Build 36). b Major allele/minor allele. c Number of minor homozygotes/number of heterozygotes/number of major homozygotes. P values, ORs and 95% CIs were calculated under dominant d, recessive e, and additive f genetic models by logistic regression while adjusting for age and sex. P value, OR and 95% CI were not available in some situations due to low frequency of SNPs.(DOCX)  Click here for additional data file
Genes (11): IL12B CCL2 IL10 IFNGR2 TNF IFNGR1 STAT1 LTA IL12RB1 IL18R1 IL27
